Source: Rummagene, which extracts columns of genes from supplementary tables. Genes are given as human symbols even where the study used another organism, and not in the table's order.

Genes (11): F8, MAMLD1, ATP5PF, F12, F7, F2, F9, F10, F5, F3, F11
Column: TSTA_A_2351356_SM6486.pdf-0-Filler

Genes (6): C4A, C7, C2, C5, C6, C3
Column: TSTA_A_2351356_SM6486.pdf-2-Unnamed_0

Genes (7): POLR3G, MIEN1, POLR3E, POLR3F, CKLF, CD82, CNOT11
Column: TSTA_A_2351356_SM6486.pdf-137-C30

Paper: PMC11138231
